Gene lists read by software from the paper's tables and supplementary files (Rummagene). Names were converted to human gene symbols, whatever the organism studied; row order is not kept.

Genes (1531): ABCB7, ABCF1, ABHD12, ABHD18, ABHD5, ABL2, ABTB1, ACAA1, ACAP1, ACLY, ACOT9, ACOX1, ACSL1, ACSL3, ACYP2, ADA, ADAM15, ADAM17, ADAR, ADGRE2, ADM, AFF4, AGO2, AGO4, AGPAT1, AGPAT4, AHCTF1, AHR, AHSA1, AKAP10, AKNA, ALDH1A1, ALG1, ALG11, ALG13, ALKBH4, ALKBH5, AMPD2, ANKRD10, ANKRD50, ANXA5, ANXA6, AP2A2, AP3M1, AP5B1, APEH, API5, APIP, APOBEC3A, APOL6, APPBP2, AQP9, ARB2A, ARF4, ARFGAP2, ARFGAP3, ARHGAP35, ARHGEF1, ARHGEF10L, ARHGEF3, ARHGEF40, ARID1A, ARID5A, ARID5B, ARIH1, ARL4C, ARL5B, ARL6IP1, ARL8B, ARMC1, ARNT, ARPC1A, ARPC1B, ARRDC1, ARRDC2, ARRDC3, ARRDC4, ASB13, ASB8, ASCC3, ASRGL1, ASXL2, ATF3, ATF6B, ATF7IP2, ATG13, ATG2A, ATG4D, ATG7, ATG9A, ATL3, ATMIN, ATP13A3, ATP1A1, ATP1B3, ATP2B1, ATP2B4, ATP5F1A, ATP5IF1, ATP5MC2, ATP5ME, ATP5MF, ATP5MK, ATP6V1A, ATRN, AZIN1, B3GALT4, B3GNT2, B3GNT8, B4GALT1, B4GALT5, B9D2, BAG4, BAG5, BANF1, BASP1, BAZ1A, BBX, BCAP29, BCAS2, BCKDK, BCL10, BCL2A1, BCL2L2-PABPN1, BCL3, BEST1, BEX4, BHLHE40, BICD2, BICRAL, BID, BIN1, BIRC2, BIRC3, BLM, BLOC1S4, BLTP2, BMS1, BOLA2B, BOLA3, BORCS5, BRAF, BRAP, BRD3, BRI3BP, BST1, BTAF1, BTG2, BZW1, C12orf57, C16orf54, C18orf32, C1QA, C1orf56, C2orf68, C5AR1, C9orf72, CAAP1, CABIN1, CACYBP, CALM2, CAMKK2, CAMTA1, CANT1, CAPN1, CARD16, CARD19, CARD6, CARD8, CARS2, CASP2, CBLL1, CBX3, CCDC174, CCDC22, CCDC69, CCND3, CCNH, CCNL1, CCNT1, CCNY, CCP110, CCR2, CCRL2, CD1D, CD300E, CD36, CD53, CD55, CD58, CD68, CD79B, CD81, CD83, CD84, CDC37, CDC42, CDC42EP2, CDC42SE1, CDC42SE2, CDK11A, CDK11B, CDK2AP2, CDKN1A, CDKN1C, CDKN2B, CEBPA, CEBPB, CENPB, CENPW, CES1, CES2, CFDP1, CFLAR, CGAS, CHCHD10, CHCHD7, CHD1, CHD2, CHD6, CHD8, CHKA, CHMP1B, CHMP4B, CHMP7, CHORDC1, CHPF2, CHSY1, CIAO2A, CIAO2B, CIB1, CKS2, CLCN3, CLEC2B, CLEC5A, CLK1, CLMN, CLN8, CLP1, CLPX, CLTC, CMC2, CNOT7, CNOT8, COA8, COG8, COMMD10, COMMD4, COPS9, COQ10B, COQ7, COQ8A, COQ8B, COX17, COX20, COX6A1, COX6B1, COX6C, COX7B, COX7C, COX8A, CPEB4, CPNE2, CPQ, CPT2, CPVL, CR1, CREB5, CREBRF, CREM, CRTAP, CRTC3, CS, CSDE1, CSE1L, CSF2RB, CSNK1D, CSNK1G3, CSRNP1, CSTB, CSTF2T, CTDSP2, CTNNB1, CTSD, CTSL, CTU1, CUX1, CWF19L2, CXCL16, CXCL2, CXCL3, CXCR4, CXXC1, CXorf38, CYBRD1, CYCS, CYFIP1, CYLD, CYP27A1, CYP51A1, CYRIA, CYSTM1, DAXX, DBF4, DCAF12, DCLRE1C, DDAH2, DDI2, DDIT3, DDIT4, DDX18, DDX21, DDX23, DDX24, DDX27, DDX28, DDX3X, DDX3Y, DDX54, DEGS1, DENND4A, DENND5A, DENR, DGCR2, DGKZ, DHX32, DHX33, DHX34, DHX57, DICER1, DIDO1, DIS3L, DLEU7, DMAC2, DNAJA1, DNAJB2, DNAJB6, DNAJB9, DNAJC13, DNAJC15, DNMBP, DNTTIP2, DOCK10, DOCK5, DOK1, DOT1L, DPF2, DPM3, DPP8, DPY30, DPYSL2, DR1, DSE, DSTYK, DTX3L, DUSP12, DUSP2, DUSP28, DUSP6, DYNLL1, DYNLRB1, DYNLT3, DYRK2, DYSF, EAF1, ECHDC3, EDEM1, EDEM3, EEIG2, EFCAB14, EFR3A, EGR1, EHD1, EI24, EIF1B, EIF2AK2, EIF2B3, EIF3B, EIF3J, EIF3L, EIF4A3, EIF4E, EIF4EBP2, EIF5, ELF1, ELL2, ELOA, ELOC, ELP1, ELP2, EMD, EML2, EML4, EMP3, ENSA, ENY2, EOLA1, EOLA2, EPB41L3, EPHB6, EPRS1, EREG, ERICH1, ERN1, ERO1B, ERVK3-1, ESS2, ESYT1, ESYT2, ETF1, ETS2, ETV3, EXOC8, EXOSC6, EXT2, EXTL3, EYA3, EZR, F8A3, FABP5, FAM107B, FAM120A, FAM162A, FAM177A1, FAM20B, FAM217B, FAM219B, FAM50A, FAM78A, FAM8A1, FAM91A1, FAS, FBXL17, FBXL5, FBXO38, FBXO45, FBXO7, FBXW5, FBXW7, FCER1G, FCGR3A, FEM1B, FEM1C, FES, FFAR2, FGD4, FHIP1B, FHIP2A, FHIP2B, FKBP2, FKBP3, FKBP4, FLAD1, FLI1, FLYWCH2, FMC1, FNDC3A, FNIP2, FOSL2, FOXJ2, FOXN2, FOXN3, FPR2, FRAT1, FRAT2, FRG1, FSCN3, FUCA1, FUS, FXYD5, FYB1, FZD2, GABARAPL1, GABPA, GADD45A, GALNS, GALNT2, GAS7, GASK1B, GATAD1, GATC, GBP1, GBP2, GCH1, GCN1, GCNT1, GDE1, GFM1, GFOD1, GGA3, GGCX, GGNBP2, GIMAP1, GIMAP1-GIMAP5, GIMAP5, GIMAP6, GIMAP8, GK, GK5, GLA, GLB1, GLG1, GLO1, GLS, GLT1D1, GLTP, GLUL, GM2A, GMCL1, GMFB, GMIP, GNA13, GNA15, GNAI3, GNAQ, GNB4, GNG5, GNL3, GOLGA4, GON7, GORASP2, GOT2, GPAA1, GPATCH3, GPBP1, GPCPD1, GPR132, GPR183, GPR35, GRN, GRPEL1, GRSF1, GSTO1, GTF2B, GTF2I, GTF3C2, GTPBP1, GZF1, H1-2, H2AX, H2AZ1, H6PD, HAPSTR1, HAUS2, HAVCR2, HBEGF, HCAR2, HCAR3, HDAC3, HDAC7, HDHD5, HEATR6, HENMT1, HERPUD1, HEXB, HEXIM1, HHEX, HIF1A, HIPK1, HLA-DMB, HLA-DQA1, HLA-DQA2, HLA-DQB1, HLX, HMOX1, HNRNPA2B1, HNRNPAB, HNRNPC, HNRNPD, HNRNPDL, HNRNPH1, HNRNPLL, HPS6, HSBP1, HSPA1B, HSPA5, HSPA8, HSPA9, HSPB1, HSPD1, HSPE1, HSPH1, HUS1, IBA57, IBTK, ICAM1, ICAM3, ICMT, IDH1, IER5L, IFI30, IFI44, IFITM2, IFRD1, IFT25, IL17RA, IL1RAP, IL1RN, IL27RA, IMPA1, IMPA2, IMPDH1, INO80C, INSIG1, INTS1, INTS6, INTS8, IP6K1, IPO7, IPO8, IRAK1, IREB2, IRF2BP2, IRF2BPL, IRF5, IRF7, IRGQ, IRS2, ISCA2, ISG20, ITGAM, ITGAV, ITGAX, ITGB1, ITPRIP, IVNS1ABP, JADE2, JAML, JARID2, JMJD1C, JMJD4, JMJD6, JMY, JOSD1, KAT7, KBTBD11, KBTBD7, KCNK6, KCNN4, KCTD10, KCTD12, KCTD18, KCTD2, KDM3A, KDM5C, KDM6B, KEAP1, KHDC4, KIAA0319L, KIAA0513, KIAA2013, KIN, KLF10, KLF13, KLF6, KLF9, KLHL12, KLHL15, KLHL21, KLHL36, KLHL8, KMT5A, KPNA4, KPNB1, KRTCAP2, KYNU, LACC1, LAGE3, LAIR1, LAMTOR3, LCP2, LDHA, LDLR, LGALS8, LIMS1, LIPN, LITAF, LMNA, LMO2, LMTK1, LOC102724428, LOC102724594, LOC114841035, LOC128125822, LONRF1, LPCAT1, LPGAT1, LPXN, LRIF1, LRP1, LRP3, LRRC47, LRRC58, LRRC75A, LRRC8D, LRRFIP1, LTA4H, LTB4R, LUC7L, LUZP1, LY6E, LY75, LYPLA1, LYSMD3, MACIR, MAF, MAFF, MAFG, MAFK, MAGOH, MALT1, MAML2, MAP1LC3B, MAP2K1, MAP2K3, MAP2K6, MAP2K7, MAP3K1, MAP3K13, MAP3K14, MAP3K2, MAP3K3, MAP3K8, MAP4K3, MAPK6, MAPK7, MAPKAPK2, MARCHF1, MARCHF8, MARCKS, MARVELD1, MAT2A, MAU2, MAVS, MBD3, MBD4, MBIP, MBNL2, MCEMP1, MCTP1, MCUR1, MECP2, MED13L, MED22, MED23, MED29, MED30, MED7, MEF2C, MEF2D, MEGF9, METRNL, METTL13, METTL21A, METTL3, METTL9, MGLL, MICB, MICOS10, MIDN, MIEF1, MIER2, MIF, MIMS1, MIMS2, MITD1, MKRN1, MKRN2, MLXIP, MMP24OS, MOAP1, MOGS, MORF4L2, MPEG1, MPHOSPH10, MPHOSPH6, MPP7, MRFAP1L1, MRPL18, MRPL33, MRPL44, MRPL52, MRPS12, MRPS21, MRPS23, MRPS25, MRPS28, MRPS30, MRPS6, MRTFA, MS4A4A, MS4A6A, MS4A7, MSL1, MTA2, MTARC1, MTF2, MTHFS, MTMR12, MTMR3, MTMR4, MTRES1, MTSS1, MXD1, MYADM, MYCL, MYO1F, MYO9B, MYOF, MZT2A, N4BP2L2, NAA10, NAB1, NABP1, NAF1, NAIP, NAMPT, NAPA, NATD1, NBEAL1, NBN, NBPF26, NBPF8, NBR1, NCAPD2, NCBP1, NCBP2AS2, NCEH1, NCKAP1L, NDEL1, NDRG1, NDST1, NDUFA1, NDUFA12, NDUFA2, NDUFA3, NDUFA6, NDUFA7, NDUFAF2, NDUFB1, NDUFB4, NDUFV2, NEDD9, NELFA, NELFB, NF2, NFAM1, NFAT5, NFATC3, NFE2, NFE2L2, NFIC, NFIL3, NFKB1, NFKB2, NFKBIB, NFKBID, NFKBIE, NFKBIZ, NHLRC2, NHLRC3, NHSL2, NIBAN1, NINJ1, NIPAL2, NISCH, NLRC4, NLRP3, NOL9, NOP58, NOTCH2NLA, NOTCH2NLB, NOTCH2NLC, NPEPPS, NPIPB5, NPLOC4, NR2C2, NR4A1, NR4A2, NSA2, NSMAF, NSRP1, NSUN5, NSUN6, NUCLEOLIN, NUDC, NUDT19, NUDT3, NUFIP2, NUP85, NUP88, NUP98, NXT1, OAS2, OAT, ODAD3, OPA3, ORAI2, ORAI3, OSCAR, OSM, OTUD1, OTULINL, OXLD1, OXSR1, P2RY1, P2RY8, P3H1, P4HA1, PABIR1, PADI4, PAG1, PAPSS2, PARVG, PATZ1, PCYOX1, PDCD5, PDCL3, PDE4A, PDE4B, PDE4D, PDE8A, PDK3, PDP1, PDPR, PET100, PEX11B, PEX16, PEX26, PEX6, PFDN1, PFDN2, PFDN6, PFKFB4, PGD, PGGT1B, PGM1, PGPEP1, PHACTR1, PHAF1, PHC2, PHF12, PHF23, PHF5A, PHKA2, PHKG1, PHTF2, PHYH, PIAS1, PIGM, PIK3CD, PIM1, PIM3, PIN4, PIP4K2B, PISD, PKNOX1, PLA2G15, PLAUR, PLCL2, PLEK, PLEKHG2, PLIN2, PLK3, PLPBP, PLSCR1, PLXNB2, PLXND1, PMAIP1, PNISR, PNP, PNPLA6, PNPLA8, PNRC1, PNRC2, POC1B, POLR1F, POLR1H, POLR2B, POLR2F, POLR2L, POMC, POMK, POMP, POR, PPCDC, PPDPF, PPIA, PPIF, PPM1F, PPM1M, PPP1CA, PPP1CB, PPP1R10, PPP1R14B, PPP1R15B, PPP1R3D, PPP1R9B, PPP2CA, PPP2R2A, PPP2R5A, PPP3R1, PPP4R2, PRDM4, PRDX1, PRKAB2, PRKAG2, PRMT9, PRNP, PROSER1, PRPF8, PRRC1, PSD4, PSENEN, PSMD2, PSTPIP1, PSTPIP2, PTAFR, PTGER4, PTGES3, PTGR3, PTGS2, PTP4A1, PTPN1, PTPRE, PTS, PUM1, PURB, PWWP3A, PXN, QARS1, QKI, QPCT, QTRT2, R3HDM2, RAB11FIP1, RAB11FIP4, RAB1A, RAB20, RAB21, RAB27A, RAB3D, RAB4B, RAB5A, RAB5B, RAB7A, RABGEF1, RAF1, RALGAPA1, RALGDS, RANBP2, RANBP6, RAP2C, RAPGEF2, RARA, RASGEF1B, RASGRP4, RASSF2, RASSF5, RASSF7, RB1, RBBP8, RBIS, RBL2, RBM22, RBM39, RBM43, RBM8A, RBMS2, RCAN3, RCHY1, RCSD1, REL, RELB, RELT, REPIN1, RERE, RESF1, RETREG3, REV3L, RGCC, RGL2, RGPD5, RGS2, RGS3, RHBDF2, RHEB, RHOC, RILPL2, RIPK2, RIT1, RLF, RMI1, RNASET2, RNF135, RNF144B, RNF149, RNF168, RNF170, RNF19B, RNF216, RNF220, RNF31, RNF34, RNF38, RNF44, RNPEPL1, ROMO1, RPA1, RPF2, RPL22, RPL31, RPL36A-HNRNPH2, RPN2, RPP38, RPRD1A, RPRD2, RPS26, RPS27L, RPS6KA4, RRBP1, RRP15, RRP1B, RRS1, RSRC1, RSRC2, RSRP1, RTCB, RTL8C, RUNDC1, RUNX3, RYBP, SAFB, SAMHD1, SAMSN1, SAMTOR, SAR1A, SASH3, SBDS, SBNO1, SBNO2, SCLT1, SCPEP1, SDC4, SDCBP, SDE2, SEC16A, SEC22B, SEC23A, SEC23IP, SEC24A, SEC62, SEL1L, SELENOK, SELENOS, SELPLG, SEM1, SEMA4B, SEPTIN6, SERF2, SERP1, SERPINB8, SERPINB9, SERTAD1, SESTD1, SETD1B, SETD9, SF3A2, SFMBT2, SFPQ, SFT2D3, SGK1, SGK3, SGMS1, SGMS2, SH2B3, SH3BP5, SIGMAR1, SIK1, SIK3, SIPA1, SIPA1L1, SKI, SKIL, SLC12A6, SLC15A4, SLC16A5, SLC1A5, SLC20A1, SLC25A20, SLC25A32, SLC25A33, SLC25A37, SLC25A44, SLC27A1, SLC2A3, SLC2A6, SLC30A1, SLC35B2, SLC35B4, SLC35C1, SLC35F6, SLC36A1, SLC38A10, SLC38A7, SLC39A4, SLC3A2, SLC40A1, SLC43A2, SLC44A1, SLC49A4, SLC4A7, SLC50A1, SLC61A1, SLC71A2, SLC9A6, SLC9A8, SLCO3A1, SLIRP, SLX1A, SLX1B, SMAD5, SMAD7, SMARCD2, SMARCD3, SMCR8, SMIM7, SMN1, SMN2, SMS, SNAI3, SNAPC1, SNIP1, SNN, SNRNP200, SNRNP27, SNRPB, SNRPD2, SNRPD3, SNRPF, SNRPG, SNRPN, SNTB1, SNU13, SNX11, SNX14, SNX17, SNX18, SNX27, SNX9, SOCS3, SORL1, SORT1, SP1, SPAG9, SPATA13, SPECC1, SPHK1, SPI1, SPRY1, SPTBN1, SPTLC2, SPTY2D1, SQOR, SQSTM1, SREBF1, SRP14, SRRM2, SRSF2, SRSF3, SRSF8, SSB, ST13, ST3GAL1, ST3GAL2, STAG2, STAMBP, STARD4, STARD7, STAT3, STIM1, STING1, STIP1, STK17A, STK26, STK3, STK38L, STX11, STX4, SUN2, SYAP1, SYK, SYTL3, TAF10, TAF13, TAF1D, TAF6L, TAGAP, TAMALIN, TANK, TAOK3, TAP1, TAPBP, TBC1D10B, TBC1D13, TBC1D14, TBCA, TBCC, TBK1, TBL1X, TCF7L2, TCP1, TDG, TECR, TES, TET2, TEX2, TFCP2, TFEB, TFRC, TGFBI, TGFBRAP1, TGIF1, TGOLN2, THAP11, THAP2, THBD, THBS1, TICAM1, TIMM29, TIPARP, TLE4, TLR6, TLR8, TM7SF3, TM9SF2, TMA7, TMED8, TMEM107, TMEM11, TMEM129, TMEM150B, TMEM184B, TMEM203, TMEM209, TMEM245, TMEM250, TMEM256, TMEM258, TMEM259, TMEM41B, TMEM94, TMOD1, TMPO, TMT1A, TMX4, TNFAIP2, TNFAIP3, TNFAIP8, TNFRSF10B, TNFRSF1B, TNFSF10, TNFSF14, TNKS2, TOB1, TOB2, TOE1, TOM1, TOMM40L, TOMM5, TOP1, TP53BP2, TP53INP1, TPCN1, TPM4, TPRA1, TPRG1L, TRA2A, TRA2B, TRAFD1, TRAPPC11, TRAPPC2B, TREM1, TRERF1, TRIAP1, TRIM21, TRIM66, TRIM7, TRIOBP, TRMT10B, TRMT1L, TSC22D2, TSFM, TSHZ1, TSN, TSPAN14, TST, TSTD1, TTC19, TTC3, TTC31, TTC5, TTC7A, TUBA1C, TUBB4B, TXLNA, TXNDC11, TYK2, TYW5, TZMP1, UBA7, UBAP1, UBAP2, UBE2A, UBE2B, UBE2N, UBE2S, UBL4A, UBL5, UBTD1, UFM1, UGGT1, ULK1, UMPS, UNKL, UPP1, UQCC5, UQCRB, UQCRFS1, UQCRQ, USP1, USP12, USP22, USP28, USP36, USP5, UTP14C, UTY, VAMP2, VCAN, VCPIP1, VDR, VEGFA, VMP1, VNN2, VPS11, VPS18, VPS26A, VPS37B, VPS54, WAS, WASF2, WASHC4, WBP4, WDR33, WDR36, WDR45B, WDR46, WDR6, WIPF2, WIPI2, WSB1, WTAP, XAB2, XAF1, XBP1, XKR8, XPO6, XPO7, XPOT, YLPM1, YME1L1, YPEL2, YRDC, YTHDC1, YTHDF2, YTHDF3, YWHAZ, ZBTB1, ZBTB21, ZBTB24, ZBTB34, ZBTB35, ZBTB43, ZBTB44, ZC3H12A, ZC3HAV1, ZCCHC3, ZDHHC6, ZDHHC7, ZEB2, ZER1, ZFAND2A, ZFAND5, ZFAND6, ZFC3H1, ZFP36, ZFP36L1, ZFP36L2, ZFP91, ZFYVE16, ZHX1, ZKSCAN1, ZMAT1, ZMAT3, ZMIZ1, ZMYM2, ZNF106, ZNF146, ZNF185, ZNF22, ZNF26, ZNF267, ZNF3, ZNF317, ZNF331, ZNF354A, ZNF395, ZNF445, ZNF516, ZNF592, ZNF639, ZNF641, ZNF706, ZNF746, ZNF770, ZNF780A, ZNG1C, ZNG1E, ZSWIM6, ZYG11B
Column: elife-92678-supp6.xlsx-Monocytes-Significantly_differentially_expressed_Genes_in_Monocyte_cluster_Periphery_vs_PBMC
Caption: DCs from tumor periphery to PBMC-derived ones (Figure 3—figure supplement 1C and D and **Supplementary file 6**)  Differentially expressed genes per cell cluster in Periphery versus PBMC

Genes (1526): ABCB7, ABCF1, ABHD12, ABHD18, ABHD5, ABL2, ABTB1, ACAA1, ACAP1, ACLY, ACOT9, ACOX1, ACSL1, ACSL3, ACYP2, ADA, ADAM15, ADAM17, ADAR, ADGRE2, ADM, AFF4, AGO2, AGO4, AGPAT1, AGPAT4, AHCTF1, AHR, AHSA1, AKAP10, AKNA, ALDH1A1, ALG1, ALG11, ALG13, ALKBH4, ALKBH5, AMPD2, ANKRD10, ANKRD50, ANXA5, ANXA6, AP2A2, AP3M1, AP5B1, APEH, API5, APIP, APOBEC3A, APOL6, APPBP2, AQP9, ARB2A, ARF4, ARFGAP2, ARFGAP3, ARHGAP35, ARHGEF1, ARHGEF10L, ARHGEF3, ARHGEF40, ARID1A, ARID5A, ARID5B, ARIH1, ARL4C, ARL5B, ARL6IP1, ARL8B, ARMC1, ARNT, ARPC1A, ARPC1B, ARRDC1, ARRDC2, ARRDC3, ARRDC4, ASB13, ASB8, ASCC3, ASRGL1, ASXL2, ATF3, ATF6B, ATF7IP2, ATG13, ATG2A, ATG4D, ATG7, ATG9A, ATL3, ATMIN, ATP13A3, ATP1A1, ATP1B3, ATP2B1, ATP2B4, ATP5F1A, ATP5IF1, ATP5MC2, ATP5ME, ATP5MF, ATP5MK, ATP6V1A, ATRN, AZIN1, B3GALT4, B3GNT2, B3GNT8, B4GALT1, B4GALT5, B9D2, BAG4, BAG5, BANF1, BASP1, BAZ1A, BBX, BCAP29, BCAS2, BCKDK, BCL10, BCL2A1, BCL2L2-PABPN1, BCL3, BEST1, BEX4, BHLHE40, BICD2, BICRAL, BID, BIN1, BIRC2, BIRC3, BLM, BLOC1S4, BLTP2, BMS1, BOLA2B, BOLA3, BORCS5, BRAF, BRAP, BRD3, BRI3BP, BST1, BTAF1, BTG2, BZW1, C12orf57, C16orf54, C18orf32, C1QA, C1orf56, C2orf68, C5AR1, C9orf72, CAAP1, CABIN1, CACYBP, CALM2, CAMKK2, CAMTA1, CANT1, CAPN1, CARD16, CARD19, CARD6, CARD8, CARS2, CASP2, CBLL1, CBX3, CCDC174, CCDC22, CCDC69, CCND3, CCNH, CCNL1, CCNT1, CCNY, CCP110, CCR2, CCRL2, CD1D, CD300E, CD36, CD53, CD55, CD58, CD68, CD79B, CD81, CD83, CD84, CDC37, CDC42, CDC42EP2, CDC42SE1, CDC42SE2, CDK11A, CDK11B, CDK2AP2, CDKN1A, CDKN1C, CDKN2B, CEBPA, CEBPB, CENPB, CENPW, CES1, CES2, CFDP1, CFLAR, CGAS, CHCHD10, CHCHD7, CHD1, CHD2, CHD6, CHD8, CHKA, CHMP1B, CHMP4B, CHMP7, CHORDC1, CHPF2, CHSY1, CIAO2A, CIAO2B, CIB1, CKS2, CLCN3, CLEC2B, CLEC5A, CLK1, CLMN, CLN8, CLP1, CLPX, CLTC, CMC2, CNOT7, CNOT8, COA8, COG8, COMMD10, COMMD4, COPS9, COQ10B, COQ7, COQ8A, COQ8B, COX17, COX20, COX6A1, COX6B1, COX6C, COX7B, COX7C, COX8A, CPEB4, CPNE2, CPQ, CPT2, CPVL, CR1, CREB5, CREBRF, CREM, CRTAP, CRTC3, CS, CSDE1, CSE1L, CSF2RB, CSNK1D, CSNK1G3, CSRNP1, CSTB, CSTF2T, CTDSP2, CTNNB1, CTSD, CTSL, CTU1, CUX1, CWF19L2, CXCL16, CXCL2, CXCL3, CXCR4, CXXC1, CXorf38, CYBRD1, CYCS, CYFIP1, CYLD, CYP27A1, CYP51A1, CYRIA, CYSTM1, DAXX, DBF4, DCAF12, DCLRE1C, DDAH2, DDI2, DDIT3, DDIT4, DDX18, DDX21, DDX23, DDX24, DDX27, DDX28, DDX3X, DDX3Y, DDX54, DEGS1, DENND4A, DENND5A, DENR, DGCR2, DGKZ, DHX32, DHX33, DHX34, DHX57, DICER1, DIDO1, DIS3L, DLEU7, DMAC2, DNAJA1, DNAJB2, DNAJB6, DNAJB9, DNAJC13, DNAJC15, DNMBP, DNTTIP2, DOCK10, DOCK5, DOK1, DOT1L, DPF2, DPM3, DPP8, DPY30, DPYSL2, DR1, DSE, DSTYK, DTX3L, DUSP12, DUSP2, DUSP28, DUSP6, DYNLL1, DYNLRB1, DYNLT3, DYRK2, DYSF, EAF1, ECHDC3, EDEM1, EDEM3, EEIG2, EFCAB14, EFR3A, EGR1, EHD1, EI24, EIF1B, EIF2AK2, EIF2B3, EIF3B, EIF3J, EIF3L, EIF4A3, EIF4E, EIF4EBP2, EIF5, ELF1, ELL2, ELOA, ELOC, ELP1, ELP2, EMD, EML2, EML4, EMP3, ENSA, ENY2, EOLA1, EOLA2, EPB41L3, EPHB6, EPRS1, EREG, ERICH1, ERN1, ERO1B, ERVK3-1, ESS2, ESYT1, ESYT2, ETF1, ETS2, ETV3, EXOC8, EXOSC6, EXT2, EXTL3, EYA3, EZR, F8A3, FABP5, FAM107B, FAM120A, FAM162A, FAM177A1, FAM20B, FAM217B, FAM219B, FAM50A, FAM78A, FAM8A1, FAM91A1, FAS, FBXL17, FBXL5, FBXO38, FBXO45, FBXO7, FBXW5, FBXW7, FCER1G, FCGR3A, FEM1B, FEM1C, FES, FFAR2, FGD4, FHIP1B, FHIP2A, FHIP2B, FKBP2, FKBP3, FKBP4, FLAD1, FLI1, FLYWCH2, FMC1, FNDC3A, FNIP2, FOSL2, FOXJ2, FOXN2, FOXN3, FPR2, FRAT1, FRAT2, FRG1, FSCN3, FUCA1, FUS, FXYD5, FYB1, FZD2, GABARAPL1, GABPA, GADD45A, GALNS, GALNT2, GASK1B, GATAD1, GATC, GBP1, GBP2, GCH1, GCN1, GCNT1, GDE1, GFM1, GFOD1, GGA3, GGCX, GGNBP2, GIMAP1, GIMAP1-GIMAP5, GIMAP5, GIMAP6, GIMAP8, GK, GK5, GLA, GLB1, GLG1, GLO1, GLS, GLT1D1, GLTP, GLUL, GM2A, GMCL1, GMFB, GMIP, GNA13, GNA15, GNAI3, GNAQ, GNB4, GNG5, GNL3, GOLGA4, GON7, GORASP2, GOT2, GPAA1, GPATCH3, GPBP1, GPCPD1, GPR132, GPR183, GPR35, GRN, GRPEL1, GRSF1, GSTO1, GTF2B, GTF2I, GTF3C2, GTPBP1, GZF1, H1-2, H2AC18, H2AC19, H2AX, H2AZ1, H6PD, HAPSTR1, HAUS2, HAVCR2, HBEGF, HCAR2, HCAR3, HDAC3, HDAC7, HDHD5, HEATR6, HENMT1, HERPUD1, HEXB, HEXIM1, HHEX, HIF1A, HIPK1, HLA-DMB, HLA-DQA1, HLA-DQA2, HLA-DQB1, HLX, HMOX1, HNRNPA2B1, HNRNPAB, HNRNPC, HNRNPD, HNRNPDL, HNRNPH1, HNRNPLL, HPS6, HSBP1, HSPA1B, HSPA5, HSPA8, HSPA9, HSPB1, HSPD1, HSPE1, HSPH1, HUS1, IBA57, IBTK, ICAM1, ICAM3, ICMT, IDH1, IER5L, IFI30, IFI44, IFITM2, IFRD1, IFT25, IL17RA, IL1RAP, IL1RN, IL27RA, IMPA1, IMPA2, IMPDH1, INO80C, INSIG1, INTS1, INTS6, INTS8, IP6K1, IPO7, IPO8, IRAK1, IREB2, IRF2BP2, IRF2BPL, IRF5, IRF7, IRGQ, IRS2, ISCA2, ISG20, ITGAM, ITGAV, ITGAX, ITGB1, ITPRIP, IVNS1ABP, JADE2, JAML, JARID2, JMJD1C, JMJD4, JMJD6, JMY, JOSD1, KAT7, KBTBD11, KBTBD7, KCNK6, KCNN4, KCTD10, KCTD12, KCTD18, KCTD2, KDM3A, KDM5C, KDM6B, KEAP1, KHDC4, KIAA0319L, KIAA0513, KIAA2013, KIN, KLF10, KLF13, KLF6, KLF9, KLHL12, KLHL15, KLHL21, KLHL36, KLHL8, KMT5A, KPNA4, KPNB1, KRTCAP2, KYNU, LACC1, LAGE3, LAIR1, LAMTOR3, LCP2, LDHA, LDLR, LGALS8, LIMS1, LIPN, LITAF, LMNA, LMO2, LMTK1, LOC102724594, LONRF1, LPCAT1, LPGAT1, LPXN, LRIF1, LRP1, LRP3, LRRC47, LRRC58, LRRC75A, LRRC8D, LRRFIP1, LTA4H, LTB4R, LUC7L, LUZP1, LY6E, LY75, LYPLA1, LYSMD3, MACIR, MAF, MAFF, MAFG, MAFK, MAGOH, MALT1, MAML2, MAP1LC3B, MAP2K1, MAP2K3, MAP2K6, MAP2K7, MAP3K1, MAP3K13, MAP3K14, MAP3K2, MAP3K3, MAP3K8, MAP4K3, MAPK6, MAPK7, MAPKAPK2, MARCHF1, MARCHF8, MARCKS, MARVELD1, MAT2A, MAU2, MAVS, MBD3, MBD4, MBIP, MBNL2, MCEMP1, MCTP1, MCUR1, MECP2, MED13L, MED22, MED23, MED29, MED30, MED7, MEF2C, MEF2D, MEGF9, METRNL, METTL13, METTL21A, METTL3, METTL9, MGLL, MICB, MICOS10, MIDN, MIEF1, MIER2, MIF, MIMS1, MIMS2, MITD1, MKRN1, MKRN2, MLXIP, MMP24OS, MOAP1, MOGS, MORF4L2, MPEG1, MPHOSPH10, MPHOSPH6, MPP7, MRFAP1L1, MRPL18, MRPL33, MRPL44, MRPL52, MRPS12, MRPS21, MRPS23, MRPS25, MRPS28, MRPS30, MRPS6, MRTFA, MS4A4A, MS4A6A, MS4A7, MSL1, MT-ATP8, MTA2, MTARC1, MTF2, MTHFS, MTMR12, MTMR3, MTMR4, MTRES1, MTSS1, MXD1, MYADM, MYCL, MYO1F, MYO9B, MYOF, MZT2A, N4BP2L2, NAA10, NAB1, NABP1, NAF1, NAIP, NAMPT, NAPA, NATD1, NBEAL1, NBN, NBPF26, NBPF8, NBR1, NCAPD2, NCBP1, NCBP2AS2, NCEH1, NCKAP1L, NDEL1, NDRG1, NDST1, NDUFA1, NDUFA12, NDUFA2, NDUFA3, NDUFA6, NDUFA7, NDUFAF2, NDUFB1, NDUFB4, NDUFV2, NEDD9, NELFA, NELFB, NF2, NFAM1, NFAT5, NFATC3, NFE2, NFE2L2, NFIC, NFIL3, NFKB1, NFKB2, NFKBIB, NFKBID, NFKBIE, NFKBIZ, NHLRC2, NHLRC3, NHSL2, NIBAN1, NINJ1, NIPAL2, NISCH, NLRC4, NLRP3, NOL9, NOP58, NOTCH2NLA, NPEPPS, NPIPB5, NPLOC4, NR2C2, NR4A1, NR4A2, NSA2, NSMAF, NSRP1, NSUN5, NSUN6, NUCLEOLIN, NUDC, NUDT19, NUDT3, NUFIP2, NUP85, NUP88, NUP98, NXT1, OAS2, OAT, ODAD3, OPA3, ORAI2, ORAI3, OSCAR, OSM, OTUD1, OTULINL, OXLD1, OXSR1, P2RY1, P2RY8, P3H1, P4HA1, PABIR1, PADI4, PAG1, PAPSS2, PARVG, PATZ1, PCYOX1, PDCD5, PDCL3, PDE4A, PDE4B, PDE4D, PDE8A, PDK3, PDP1, PDPR, PET100, PEX11B, PEX16, PEX26, PEX6, PFDN1, PFDN2, PFDN6, PFKFB4, PGD, PGGT1B, PGM1, PGPEP1, PHACTR1, PHAF1, PHC2, PHF12, PHF23, PHF5A, PHKA2, PHKG1, PHTF2, PHYH, PIAS1, PIGM, PIK3CD, PIM1, PIM3, PIN4, PIP4K2B, PISD, PKNOX1, PLA2G15, PLAUR, PLCL2, PLEK, PLEKHG2, PLIN2, PLK3, PLPBP, PLSCR1, PLXNB2, PLXND1, PMAIP1, PNISR, PNP, PNPLA6, PNPLA8, PNRC1, PNRC2, POC1B, POLR1F, POLR1H, POLR2B, POLR2F, POLR2L, POMC, POMK, POMP, POR, PPCDC, PPDPF, PPIA, PPIF, PPM1F, PPM1M, PPP1CA, PPP1CB, PPP1R10, PPP1R14B, PPP1R15B, PPP1R3D, PPP1R9B, PPP2CA, PPP2R2A, PPP2R5A, PPP3R1, PPP4R2, PRDM4, PRDX1, PRKAB2, PRKAG2, PRMT9, PRNP, PROSER1, PRPF8, PRRC1, PSD4, PSENEN, PSMD2, PSTPIP1, PSTPIP2, PTAFR, PTGER4, PTGES3, PTGR3, PTGS2, PTP4A1, PTPN1, PTPRE, PTS, PUM1, PURB, PWWP3A, PXN, QKI, QPCT, QTRT2, R3HDM2, RAB11FIP1, RAB11FIP4, RAB1A, RAB20, RAB21, RAB27A, RAB3D, RAB4B, RAB5A, RAB7A, RABGEF1, RAF1, RALGAPA1, RALGDS, RANBP2, RANBP6, RAP2C, RAPGEF2, RARA, RASGEF1B, RASGRP4, RASSF2, RASSF5, RASSF7, RB1, RBBP8, RBIS, RBL2, RBM22, RBM39, RBM43, RBM8A, RBMS2, RCAN3, RCHY1, RCSD1, REL, RELB, RELT, REPIN1, RERE, RESF1, RETREG3, REV3L, RGCC, RGL2, RGPD5, RGS2, RGS3, RHBDF2, RHEB, RHOC, RILPL2, RIPK2, RIT1, RLF, RMI1, RNASET2, RNF135, RNF144B, RNF149, RNF168, RNF170, RNF19B, RNF216, RNF220, RNF31, RNF34, RNF38, RNF44, RNPEPL1, ROMO1, RPA1, RPF2, RPL22, RPL31, RPL36A-HNRNPH2, RPN2, RPP38, RPRD1A, RPRD2, RPS26, RPS27L, RPS6KA4, RRBP1, RRP15, RRP1B, RRS1, RSRC1, RSRC2, RSRP1, RTCB, RTL8C, RUNDC1, RUNX3, RYBP, SAFB, SAMHD1, SAMSN1, SAMTOR, SAR1A, SASH3, SBDS, SBNO1, SBNO2, SCLT1, SCPEP1, SDC4, SDCBP, SDE2, SEC16A, SEC22B, SEC23A, SEC23IP, SEC24A, SEC62, SEL1L, SELENOK, SELENOS, SELPLG, SEM1, SEMA4B, SERF2, SERP1, SERPINB8, SERPINB9, SERTAD1, SESTD1, SETD1B, SETD9, SF3A2, SFMBT2, SFPQ, SFT2D3, SGK1, SGK3, SGMS1, SGMS2, SH2B3, SH3BP5, SIGMAR1, SIK1, SIK3, SIPA1, SIPA1L1, SKI, SKIL, SLC12A6, SLC15A4, SLC16A5, SLC1A5, SLC20A1, SLC25A20, SLC25A32, SLC25A33, SLC25A37, SLC25A44, SLC27A1, SLC2A3, SLC2A6, SLC30A1, SLC35B2, SLC35B4, SLC35C1, SLC35F6, SLC36A1, SLC38A10, SLC38A7, SLC39A4, SLC3A2, SLC40A1, SLC43A2, SLC44A1, SLC49A4, SLC4A7, SLC50A1, SLC61A1, SLC71A2, SLC9A6, SLC9A8, SLCO3A1, SLIRP, SLX1A, SLX1B, SMAD5, SMAD7, SMARCD2, SMARCD3, SMCR8, SMIM7, SMN1, SMN2, SMS, SNAI3, SNAPC1, SNIP1, SNN, SNRNP200, SNRNP27, SNRPB, SNRPD2, SNRPD3, SNRPF, SNRPG, SNRPN, SNTB1, SNU13, SNX11, SNX14, SNX17, SNX18, SNX27, SNX9, SOCS3, SOD2, SORL1, SORT1, SP1, SPAG9, SPATA13, SPECC1, SPHK1, SPI1, SPRY1, SPTBN1, SPTLC2, SPTY2D1, SQOR, SQSTM1, SREBF1, SRP14, SRRM2, SRSF2, SRSF3, SRSF8, SSB, ST13, ST3GAL1, ST3GAL2, STAG2, STAMBP, STARD4, STARD7, STAT3, STIM1, STING1, STIP1, STK17A, STK26, STK3, STK38L, STX11, STX4, SUN2, SYAP1, SYK, SYTL3, TAF10, TAF13, TAF1D, TAF6L, TAGAP, TAMALIN, TANK, TAOK3, TAP1, TAPBP, TBC1D10B, TBC1D13, TBC1D14, TBC1D7, TBCA, TBCC, TBK1, TBL1X, TCF7L2, TCP1, TDG, TECR, TES, TET2, TEX2, TFCP2, TFEB, TFRC, TGFBI, TGFBRAP1, TGIF1, TGOLN2, THAP11, THAP2, THBD, THBS1, TICAM1, TIMM29, TIPARP, TLE4, TLR6, TLR8, TM7SF3, TM9SF2, TMA7, TMED8, TMEM107, TMEM11, TMEM129, TMEM150B, TMEM184B, TMEM203, TMEM209, TMEM245, TMEM250, TMEM256, TMEM258, TMEM259, TMEM41B, TMEM94, TMOD1, TMPO, TMT1A, TMX4, TNFAIP2, TNFAIP3, TNFAIP8, TNFRSF10B, TNFRSF1B, TNFSF10, TNFSF14, TNKS2, TOB1, TOB2, TOE1, TOM1, TOMM40L, TOMM5, TOP1, TP53BP2, TP53INP1, TPCN1, TPM4, TPRA1, TPRG1L, TRA2A, TRA2B, TRAFD1, TRAPPC11, TRAPPC2B, TREM1, TRERF1, TRIAP1, TRIM21, TRIM66, TRIM7, TRIOBP, TRMT10B, TRMT1L, TSC22D2, TSFM, TSHZ1, TSN, TSPAN14, TST, TSTD1, TTC19, TTC3, TTC31, TTC5, TTC7A, TUBA1C, TUBB4B, TXLNA, TXNDC11, TYK2, TYW5, TZMP1, UBA7, UBAP1, UBAP2, UBE2A, UBE2B, UBE2N, UBE2S, UBL4A, UBL5, UBTD1, UFM1, UGGT1, ULK1, UMPS, UNKL, UPP1, UQCC5, UQCRB, UQCRFS1, UQCRQ, USP1, USP12, USP22, USP28, USP5, UTP14C, UTY, VAMP2, VCAN, VCPIP1, VDR, VEGFA, VMP1, VNN2, VPS11, VPS18, VPS26A, VPS37B, VPS54, WAS, WASF2, WASHC4, WBP4, WDR33, WDR36, WDR45B, WDR46, WDR6, WIPF2, WIPI2, WSB1, WTAP, XAB2, XAF1, XBP1, XKR8, XPO6, XPO7, XPOT, YLPM1, YME1L1, YPEL2, YRDC, YTHDC1, YTHDF2, YTHDF3, YWHAZ, ZBTB1, ZBTB21, ZBTB24, ZBTB34, ZBTB35, ZBTB43, ZBTB44, ZC3H12A, ZC3HAV1, ZCCHC3, ZDHHC6, ZDHHC7, ZEB2, ZER1, ZFAND2A, ZFAND5, ZFAND6, ZFC3H1, ZFP36, ZFP36L1, ZFP36L2, ZFP91, ZFYVE16, ZHX1, ZKSCAN1, ZMAT1, ZMAT3, ZMIZ1, ZMYM2, ZNF106, ZNF117, ZNF146, ZNF185, ZNF22, ZNF26, ZNF267, ZNF3, ZNF317, ZNF331, ZNF354A, ZNF395, ZNF445, ZNF516, ZNF592, ZNF639, ZNF641, ZNF706, ZNF746, ZNF770, ZNF780A, ZNG1E, ZSWIM6, ZYG11B
Column: elife-92678-supp6.xlsx-Monocytes-Unnamed_1; elife-92678-supp6.xlsx-Monocytes-Unnamed_2
Caption: DCs from tumor periphery to PBMC-derived ones (Figure 3—figure supplement 1C and D and **Supplementary file 6**)  Differentially expressed genes per cell cluster in Periphery versus PBMC

Genes (458): A2M, AAR2, ABL2, ACSL1, ADA2, ADCY7, ADGRE2, ADM, AFF4, AHI1, ALOX5AP, ANKRD22, ANKRD37, APOL1, ARHGAP18, ARHGEF18, ARID1A, ARID5A, ARID5B, ARL5B, ARL6IP1, ARMCX3, ARRDC3, ATF3, ATP13A3, ATP1A1, ATP1B3, ATP5F1A, AVPI1, AXL, B3GNT5, B4GALT1, BAG3, BCAS2, BCAT1, BCL2, BCL2A1, BCL3, BHLHE41, BIRC3, BTG2, BTG3, C17orf107, C17orf67, C1QA, C1QB, C1QC, C1orf56, C3, C3AR1, C5AR1, CACYBP, CAMKK2, CAMTA1, CAPN1, CAPS, CCDC121, CCL5, CCNH, CCRL2, CD109, CD14, CD33, CD36, CD55, CD69, CD7, CD81, CD83, CD86, CD9, CDKN1C, CEBPB, CENPW, CEP15, CFP, CHCHD10, CHMP1B, CHORDC1, CKS2, CLEC5A, COX17, COXFA4L3, CPEB2, CPEB4, CPVL, CREM, CSF2RA, CSRNP1, CTDSP2, CTLA4, CTSL, CXCL16, CXCL2, CXCL3, CYCS, CYSTM1, DBNDD2, DDIT3, DDX24, DNAJA1, DNAJA4, DNAJB4, DNAJB6, DNASE2, DOK3, DUSP2, DUSP4, DUSP5, EEIG2, EGR3, EIF3B, EIF3D, EIF3L, EIF4A3, EIF4E, ELL2, ENHO, EREG, ERO1B, ETV3, FCGR2A, FCGR3A, FCN1, FGD4, FILIP1L, FKBP4, FLT1, FNTA, FOSL2, FPR3, FUT8, GABARAPL1, GADD45A, GADD45G, GALNT3, GAS7, GCLC, GEM, GGCX, GGTA1, GK, GLA, GLG1, GLS, GNA13, GOLGA8O, GOLGA8R, GPBP1, GPR132, GPR137B, GPR183, GPR34, GPR65, GPR84, GPX7, GRSF1, GSTM3, GUF1, H1-0, H1-2, H1-3, H2AX, HAVCR2, HBEGF, HCAR2, HCST, HERPUD1, HES1, HES4, HEXIM1, HIC1, HIF1A, HMOX1, HSPA1B, HSPA5, HSPA6, HSPB1, HSPD1, HSPE1, HSPH1, HUWE1, ICA1L, ICAM1, ID3, IER5L, IFI30, IFI44, IFI6, IFITM1, IFT57, IL10, IL1R1, IL1RN, IL27RA, IL6R, ING1, INSIG1, IQGAP1, IQGAP2, IRF4, ITGAV, ITGB7, JADE1, JDP2, JMJD6, JOSD1, KBTBD8, KDM6B, KIAA0513, KLF13, KLHL5, LAIR1, LAMP1, LDLRAD4, LENG8, LGALS2, LGMN, LIG3, LITAF, LMAN1, LMBRD2, LOC128125822, LRG1, LTC4S, LUC7L3, LYPD3, MAFF, MAML2, MAP1LC3B, MAP3K8, MAP4K3, MARCKS, MB21D2, MEF2A, MEF2C, METRNL, MGAT4A, MID1IP1, MIEF1, MIMS1, MKRN1, MPEG1, MS4A4A, MS4A7, MSR1, MT1X, MTHFD1L, MTHFS, MTREX, MXD1, MYCL, NAAA, NABP1, NAF1, NAMPT, NDEL1, NDRG2, NECTIN2, NELFB, NEU1, NFAT5, NFE2L2, NFIL3, NFKB1, NFKB2, NFKBID, NFKBIE, NFKBIZ, NINJ1, NKRF, NMB, NOTCH2, NPC2, NR4A1, NR4A2, NR4A3, NRARP, OLR1, OSM, OTUD1, P2RY13, PALLD, PDE4A, PDE4B, PDGFB, PDLIM7, PELI1, PEX11B, PFKFB3, PHACTR1, PHLDA1, PHLDA2, PIM1, PIM2, PIM3, PISD, PKIB, PLAC8, PLAU, PLAUR, PLBD1, PLEK, PLK2, PLSCR1, PMEPA1, PNISR, PNRC1, POLB, POLR1F, POU2F2, PPARD, PPIF, PPP1R10, PRDM1, PRDX1, PRMT9, PRR7, PTGS2, PTP4A1, PTX3, PURB, PXDC1, PXN, RAB20, RAB21, RAB8B, RAF1, RALA, RALGAPA1, RANBP2, RASD1, RASGEF1B, RASSF2, REL, RGCC, RGS2, RHEB, RHOB, RHOH, RIT1, RNASET2, RNF149, RNPEPL1, ROMO1, RRAD, RRS1, RTCB, SAMSN1, SDAD1, SDC4, SELENOK, SELPLG, SEPTIN9, SERPINB9, SERPINF1, SERTAD1, SF3B3, SIGLEC10, SKI, SKIL, SLC11A1, SLC25A19, SLC25A37, SLC27A3, SLC2A3, SLC38A1, SLC3A2, SLC7A5, SMAD7, SMARCD2, SNAI1, SNX17, SOCS3, SPAG9, SPHK1, SPIB, SPRED1, SPRY2, ST3GAL1, ST8SIA4, STAT3, STK10, STK17A, STK38L, STMN1, STMN3, STX6, SULT1A1, SYAP1, SYTL1, SYTL3, TAF13, TAP1, TENT5A, TENT5C, TGIF1, THBD, THBS1, TLR3, TM6SF1, TMEM203, TMEM52B, TNF, TNFAIP8, TNFRSF12A, TNFSF14, TNFSF9, TP53BP2, TPD52, TRA2B, TRAF1, TRAPPC11, TREM1, TREM2, TRIB1, TRIM28, TRIM56, TRIP10, TSC22D2, TSPYL2, TUBB2A, TUBB4B, TUBG1, TUT4, TUT7, TZMP1, UBAP1, UBE2F, UBE2S, UBR3, UPP1, UQCC3, USP12, USP53, VASH1, VEGFA, VEGFB, VIPR1, VMO1, VMP1, VSIG4, WASF2, WASHC5, XPO7, YME1L1, YWHAH, ZBTB16, ZC3H12A, ZC3HAV1, ZFAND2A, ZFHX3, ZFP36L1, ZNF28, ZNF331, ZNF366, ZNF770, ZNF821
Column: elife-92678-supp6.xlsx-DCs-Significantly_differentially_expressed_Genes_in_DC_cluster_Periphery_vs_PBMC
Caption: DCs from tumor periphery to PBMC-derived ones (Figure 3—figure supplement 1C and D and **Supplementary file 6**)  Differentially expressed genes per cell cluster in Periphery versus PBMC

Paper: PMC10735226 (part 3 of 5)
